Paper: PMC6312402 (part 14 of 14)
Source: Rummagene, which extracts columns of genes from supplementary tables. Genes are given as human symbols even where the study used another organism, and not in the table's order.

Column: elife-41460-supp2.xlsx-UNA2_2-Symbol
Caption: in most cases more than 90% of bEXOmiRs were recovered upon EV fraction sequencing (**Supplementary file 2**)  Data from all sublibrary screens with bEXOmiR recovery rates
Genes (2291): POTEC, FNDC7, IQCF2, MT1B, SSTR4, ACOD1, LHFPL4, KANSL3, MLN, LTBP2, LGALS9C, RSPH10B2, FAM107A, MS4A15, KANSL1, RETREG1, F8A3, PRR23D2, FBLL1, SMOC2, THUMPD2, KRTAP5-11, SLC5A1, DNAAF6, MAGIX, FUT2, ITIH2, BMP15, ANKFN1, CD177, CPNE5, PROKR1, SLC22A14, ACKR1, FYTTD1, GLDN, ADGRE3, FAM184B, LUZP2, GPR22, SLC26A9, SPATS2L, GJD2, OTOS, NPIPB15, POTEJ, ZBBX, CCDC89, THSD1, LRRTM2, MARVELD2, DRC11, ARPP21, NLRP11, DLGAP2, OTOL1, GPR37L1, KRT38, PLXDC2, MS4A14, TTC22, F13B, MYO15B, FAM151A, NPS, CGB7, ABCC11, IFNL4, TP53TG3D, KRT81, IZUMO1R, SPANXN4, RLN3, KRTAP10-5, SIGLEC15, PATE3, GRAMD1B, HCAR1, SPNS2, SORCS2, CSH1, GPANK1, GARIN4, CLEC7A, PCDHGA7, KLB, ENKUR, CLVS1, TMEM151A, CCDC158, P2RY14, TEX13A, ATP13A4, TSPY8, ITGAD, PRG4, TNMD, ODF4, IQCF3, IQCF5, MUCL3, ANKRD29, S100A3, CTAGE6, PCDHB6, PPIAL4A, SLC22A2, GIMAP6, KCNV2, KRTAP27-1, PDE6A, TREML4, LRRC53, PSORS1C2, MROH5, REP15, KLRD1, FAM124A, CLEC9A, GPR15, BEND7, SLC39A12, JAKMIP2, CFC1B, INSL5, MCHR1, KRTAP9-2, PNOC, USP17L23, TP53TG5, RFTN2, SLC45A1, CBLN2, GPR174, NBPF20, TBC1D3G, TENM2, DLGAP1, IFNA4, FAM174B, SBSPON, RALA, CCDC166, PRAMEF15, TMEM236, CNNM1, EBLN1, ANKDD1B, SAMD9L, VPS4B, CLEC12B, PRR21, ALOXE3, GRXCR2, FAM177B, RSPH6A, WFDC13, GALP, TSPAN2, ITGB8, CCDC110, RSRC2, FHL5, CCDC182, PLGLB1, SLC22A16, NPFFR1, MLANA, TBC1D9, TMEM47, APCDD1, GPR183, ANGPT4, NELL1, COL27A1, LRRN1, MUC19, ARHGEF33, SYT7, RNASE9, SASH3, SLC22A24, PTGES3L, FAM167A, CEND1, CMTM5, ZNF525, TMEM225, GALR1, GJA8, INSYN2B, PRR15, AREG, SLCO1C1, TGM4, GPM6A, GAREM1, GALNT3, SERPINA10, ABHD16B, FAM133A, TEDDM1, CYYR1, MROH2A, USP17L19, ASIC2, MYZAP, BRINP1, PXDNL, STOX2, CLEC18C, JAM2, ATP13A5, ADAMTSL2, SHISA6, GNG13, LCE2A, LCE5A, EFNB3, SLC24A4, ARHGEF35, KRTAP26-1, WFDC12, LUZP4, KCNJ10, SLC13A4, TPSD1, NWD2, KRTAP5-4, RTL4, PCDH11X, KRTAP4-16, GPR171, CACNG3, CALML6, FAM162B, NMS, ZNF891, BANK1, TTYH1, FXYD5, ITGB6, KRTAP9-1, TTC39C, MFSD6L, TRMT9B, KRTAP4-4, MS4A6E, GYG2, BMP5, POTEM, RNASE7, SPESP1, SPRR4, FCN1, RGS21, ZNF728, CD200R1L, TP53TG3, TAAR6, IFIT5, KRTAP4-5, CALCRL, MIA, SCGB1D4, CDH6, GBP6, YKT6, TMEM247, KRTAP1-5, CD200, LRRN4, CABP4, FREM2, USP17L13, SLITRK2, AADACL3, ANO4, CTAGE8, CSMD2, THSD4, TMEM240, MS4A18, CDH7, TBC1D28, TRIM49D1, CLEC1A, KRTAP10-4, PRR23B, CDH10, SLC52A1, BEND4, HP, SPACA7, CD163, CLEC4E, RUFY4, SOSTDC1, OLFML2B, DPPA4, MYCT1, FAM216B, FUT5, LGI3, SLC2A7, TCP11X2, CATSPERZ, EPGN, SPATA31D1, CST9, SYTL4, LGR5, USP17L11, GPR87, SCRG1, TEX13B, CRLF2, P2RY4, TMEM270, NPPA, STATH, SLC6A15, CACNA1E, RXFP3, CD300LF, LHFPL5, TMEM45B, CLDN1, NSUN7, PPP1R21, KRT72, GARIN1B, SMPD3, KRT26, KCNF1, TMEM212, LRRC3, CLDN17, COL28A1, KCNG4, DUOXA2, SDIM1, GPR149, EVPLL, CIMAP1B, JSRP1, LAMC2, NPIPB3, RASA4B, UCMA, EFCC1, VWA5B2, DRC1, LRRC31, SLC17A1, TRARG1, HCAR3, EFR3B, LGALS14, ADGRF5, CTXN3, DOK7, ASAH2B, GPA33, PSAPL1, LRRC14B, RPE65, MMRN1, PRAMEF19, KRTAP4-3, TMCO5A, ZACN, SHISA3, SMIM22, SLC22A31, WFDC1, KRT80, SCN7A, TRIM49C, LHFPL1, PSG8, LHFPL7, OPRPN, ERICH6, ENTHD1, KCNJ9, CNGA4, CLDN24, NID2, ARL13A, GCNT7, TMEM174, RSPO4, ASPN, CCDC27, KRT23, EVA1C, RPTN, PCDHGA9, GPR6, MARVELD3, PHLDA3, CD244, LYPD1, STMND1, KCNA6, HHIP, TRPM2, TMEM31, MEGF11, PCDHGA4, SFTA2, LCE3C, SLC45A2, CCDC63, SPOCK3, SLC5A4, KRTAP10-1, GIP, HCRTR1, SLFN12, WWC3, CALN1, ANTXRL, CEMP1, WFDC8, SLAMF9, CLEC14A, ZC2HC1B, TMEM108, ABCG5, LCE6A, CGB8, TSG101, GPR148, HMSD, NWD1, ACCSL, GIMAP4, NPIPA7, ZSWIM3, EMB, LYPD6, KCNK10, BTNL2, LSMEM2, KRTAP4-7, HS3ST2, C2CD4D, NIM1K, GJE1, CLEC12A, SMCO3, IFNE, WDR97, AMER3, SEC14L6, LRRC66, TRPC7, SLC22A25, CRHR2, XIRP2, ZNF724, USP17L20, ITGA1, PRIMA1, EPDR1, CRYBG3, HIGD1C, GALNT14, PATE4, ERLN, TM4SF20, SLC4A4, KRTDAP, CIB4, CEP112, KRTAP10-6, TCHHL1, RAB27B, CDH22, NIPAL2, LRATD1, TSPY4, FGL2, MRGPRX1, GP2, PRM1, COL8A1, DROSHA, ZAR1L, SMIM21, EFCAB3, NYAP1, PCDHB11, NHS, FCRL3, LCE3E, KRTAP24-1, PLAAT2, PSG7, RIMBP3, ASIC4, MUC22, TTC34, SPATA31A7, CASTOR2, MT1M, PILRB, CHST15, SMCO1, XKR6, CCDC39, ROPN1B, CTAGE15, SPATA12, LEMD1, GUCA1C, FMR1NB, ASPDH, NKX1-1, RTP2, USP17L10, SLC28A1, IGFL1, LYPD4, DSG3, FUT6, FDCSP, CYRIA, ARHGEF26, PIGP, ACP7, CYP26C1, CNMD, TCHH, FAM90A26, KLRB1, CTXN2, KRTAP20-1, WDR86, AQP12A, COL24A1, LCE1B, CRIP1, NDST4, WFDC10B, GPR142, GALNT9, BPY2C, F8A1, ACMSD, EDDM3A, ZP1, RPRML, CCDC42, SPMIP9, PTCHD3, FAM156B, DAW1, LDOC1, ARHGAP36, WFDC6, TSPO2, SLC22A13, MSMB, IQCF6, RPP21, KRTAP22-1, CACNG7, BMP3, ABI3, TSPY1, LYPD8, NCMAP, CD6, TYW3, F2RL2, PRAMEF4, GDAP1L1, BRINP3, SELL, LRRC55, OGFRL1, CRHR1, CLNK, MEPE, CATSPERQ, ENPP5, SPRN, DUOX1, GOLGA6L9, SLC2A5, AGAP4, IFNA1, TARM1, CHST9, KCNJ14, RBMXL3, DSC1, TDRD10, TM4SF5, KRTAP19-8, NPIPB4, CFAP46, TAGLN3, HCN1, HLA-E, EVC2, KCNV1, CCDC163, SCGB3A2, LRRC3B, PRAMEF8, WDR93, IFNL2, OTOR, ATP12A, TXLNB, LRRC4C, TMEM82, PBOV1, ALKAL2, ZC3H12C, VWC2L, SLC44A4, ODF1, RASGEF1B, NEURL1, CRISP3, OTOA, FKBP1C, NKAIN4, ADGB, NTN5, CFAP144, MMD2, PRND, CYS1, DAPL1, SEMG1, RAN, SLC10A1, OBP2B, KCNAB1, UMODL1, PCDH12, SLC16A12, LIMCH1, FAM131B, SIRPB2, TNIP3, KCNA5, TMEM215, ARRDC5, EPYC, POTEG, PRAMEF20, NXPH1, CIAO2B, TMEM150B, NIBAN3, NIPAL4, RPEL1, PRAMEF18, NXPE2, MPEG1, CBLN4, CALB2, KRT74, PROK1, FAM163B, KRTAP9-4, TNS3, LRRC30, NECAB2, GDF7, AFAP1L1, SLITRK6, NSG1, SLC16A11, KRTAP12-1, CNGB3, KRT77, COL16A1, CAPN14, GPR52, NCR2, NUDT10, ANKRD34C, SEMA5A, IGFL4, NXPE4, ITGA11, KRTAP10-8, OPN1MW, GPR20, ETNPPL, TMEM52B, CEP126, CALML3, LMNTD1, PSG3, KPNA7, SLC28A2, WSCD2, CDSN, LGALS4, HLA-DPB1, BOD1L2, CIMIP2A, KRTAP9-7, SACK1C, FGFBP2, GBP7, NUPR2, PRAMEF12, TBC1D10C, BEST3, DBF4B, VAMP7, KRTAP4-9, EPSTI1, LACRT, LRRIQ1, ZNF112, SSC5D, SLC5A7, TRPV5, TMEM221, EXD2, CD1E, TMEM59L, GPR39, SDCBP, VAT1L, PLAC8, PCDH7, WAC, FABP12, KRTAP12-4, ADGRG7, OVOL3, MRGPRX3, FCN2, NXNL2, LRRIQ4, KRTAP2-1, KRT35, FCRL6, COL17A1, MBD3L2, PRR23D1, DSPP, IGFL3, GARIN5B, LGI4, IGSF21, SYNGAP1, FAM24A, SMLR1, SEMA6D, PARP8, SRL, NDNF, FSTL4, TACSTD2, OOEP, KRTAP9-6, MAGEL2, GJB7, KRTAP6-1, TMEM132B, CATSPERH, EFCAB13, SERPINB12, AOC1, CRB1, LURAP1L, CD248, RAB44, LXN, ANGPTL2, CD300LD, OCM2, TMEM71, ABCG8, SLC22A7, C1QTNF1, SLC38A6, FAT4, ZP4, FAM217A, ST8SIA2, PCNX2, SLC6A17, FIGN, FAM186A, ELFN2, TMEM207, HGS, PRRG4, PSG6, GALNT16, VWC2, ZNF66, FGF19, MLIP, GKN2, ORM1, LCE2D, CFAP47, BTBD16, INSYN2A, POF1B, UTS2, TXNDC8, PRAMEF10, CLDN18, AUTS2, SNURF, CACNG2, BTNL8, TAAR8, SPATA31A6, TREM2, CSH2, SIGLEC14, CLMN, DMRTC1, ZFAND1, FAM180A, HEPN1, FCRL1, VPREB1, ADGRF1, ANGPTL5, AQP4, SNX7, ARSF, KRTAP1-4, CCDC33, RSPH14, CADM3, TBC1D3C, PCDHB8, COL6A6, PABPC1L2A, ADGRD2, DNAAF1, SLC5A8, PCDH9, NKAIN1, KRTAP21-1, TEX26, EML1, NEGR1, GFOD2, LELP1, ADGRE1, FSHB, SLFN5, WDFY4, KRTAP4-1, TGM7, DCDC2C, DYDC1, ISM2, CBLN1, TRAPPC3L, PLK5, SPRR2F, CHADL, SMIM2, KERA, SIRPB1, SPATA6L, TM4SF4, LRRC3C, EFHC1, TPRX2, FAM47A, PYHIN1, CFAP57, OIT3, DTNBP1, SLC17A4, PCDHB12, BEST1, SHISAL1, TMIE, SCT, ANKRD2, CHMP4C, DCDC1, GAPT, PCP4L1, P2RX3, SPANXC, HCRTR2, COL6A5, ERICH2, LOXL1, MBD3L3, MRGPRD, CCDC144A, GPM6B, CCDC183, STX5, IFNK, TWIST2, NKAPL, TSPAN33, SERPINB11, CEP290, PEX5L, SHC3, SPRR2A, EFCAB10, EFCAB8, MT4, FILIP1, HMCN2, ANXA13, FAM149A, FRG2B, FRG2, KRTAP19-6, FCRL5, MCOLN3, PLSCR4, SPANXA1, AMELY, FCAMR, COL9A1, MEI4, FGF12, TPPP3, KRT40, OTOGL, DYNAP, SLAMF8, ST6GALNAC2, SPANXN2, CLDN25, URAD, KRTAP5-8, SPRED3, HHLA1, KLRC3, SPINT4, LDLRAD1, PYDC2, CCDC177, CIMAP1A, GJB6, TMEM132E, PRR15L, MAMLD1, NCBP2L, RASAL1, IQCJ, TOPAZ1, MRGPRG, ITPRID1, CDRT15L2, KRTAP1-3, DNAI3, CALCB, MFAP3, UMAD1, THSD7A, CFAP100, RITA1, VCX2, PRAMEF14, SLC6A18, QRFP, IQCF1, GPR151, MINAR2, NHERF4, SLC2A10, DEUP1, MSMP, LYPD2, AQP7, SPANXN3, GPR25, GDF10, HLA-DPA1, SLITRK4, SPMIP11, TCL1B, RHNO1, TMEM171, GTSF1L, SLC10A6, CACNG8, CD163L1, HTR3E, TSPYL6, WBP2NL, RNASE12, POTEI, SPPL2C, POTEB, DHRS7C, CSN2, MVB12B, RGS13, COL10A1, AKR7L, CHRDL1, NT5DC4, PRB1, SLC12A8, KRTAP2-3, VSTM2L, ARL17B, GREM1, SLCO3A1, GSDMA, ZNF880, WFDC9, TRHR, TSPAN19, GPR101, NAT16, SCGB1C1, NME8, GPR179, GPRIN3, PPP1R37, CLPSL1, CACNG6, PRLHR, NAALADL2, TMEM255B, CEMIP, LGR6, DTHD1, EMILIN3, MC3R, RNASE10, LRRC15, TTLL8, KRTAP13-1, PLPPR1, ANO2, XKRX, EPPIN, ART3, PASD1, KRTAP21-3, ABHD16A, WDR38, SLC14A1, TMEM125, CGB2, GJB4, AQP5, FPR3, MICA, KCNA2, OPN5, GPC5, GPR21, CLEC18A, TSPAN1, SLC35G6, SAMD5, NKAIN3, SCEL, GPR42, KRTAP3-2, KRT33A, CLEC17A, LCE4A, RXFP4, NPY5R, CCDC74B, TIFAB, CNTFR, TDRD1, KCNG1, TAC3, NTN4, FAM181A, MFAP5, EDRF1, SIGLECL1, HS3ST6, SGSM1, POTEH, FAM81B, ZCCHC12, RXFP2, UST, FSD2, DDTL, NHSL2, WDR17, CER1, ANKRD61, RIMBP3C, WNT5A, PSG11, SDR42E2, GPRC5D, ADCYAP1R1, SPEF2, KRTAP13-3, NUTM2E, TMEM278, TNFRSF13B, NANOS3, GJA4, KCNE5, SHISA9, ADGRF3, CLRN1, GJA10, MS4A7, GOT1L1, COL8A2, OOSP2, GPR83, PLSCR2, FPR2, TAAR5, ANO1, ZNF492, SPRR1A, NBPF6, ODAM, TTLL9, CD1C, ARHGAP42, CNTNAP3, PHGR1, PTCHD4, LAD1, ITLN2, PSORS1C1, CFC1, TMEM252, SLC5A9, ENAM, DDIT4L, SLCO1B1, KRTAP4-11, SERTAD4, CNBD1, OLFML1, MCOLN2, DRAXIN, NBPF8, TMEM232, TMEM200C, IGFBPL1, KCNJ2, ROBO4, AGRP, P2RX2, ADPGK, TMEM222, GPR143, DCAF8, FAT3, MEGF6, LCNL1, TSPAN7, SLC17A9, KRTAP10-7, KRTAP4-12, ERMN, NIPAL1, RGS7BP, PCDHB15, IBSP, ALKAL1, LCE3D, MPP4, FXYD4, NPVF, CLEC4C, KRTAP19-4, RIPPLY3, VTCN1, GALNT13, SMTNL1, KCNC2, CCDC85A, GFRA4, KLRF2, MDGA2, GAB4, MS4A10, PROM2, GPR4, FLRT3, SPATA3, YBX1, SYNPO2, CRACDL, SCHIP1, NLGN4X, SPARCL1, HTN1, SLC47A2, GPHRB, NMUR1, UTS2B, KRTAP12-2, LRCH2, XKR7, COLEC10, WFDC10A, KRTAP9-8, AMOT, RIIAD1, SHISA2, INTS2, FAT2, PILRA, KRTAP19-7, FXYD6, AGER, FAM221B, KCNA3, ANKRD18A, TLR5, CRACD, NPFFR2, MORC1, SLC36A3, OOSP1, LCE1C, GGTLC1, OSGIN1, COL25A1, MC4R, SAMD7, DNAAF11, PLET1, TMEM255A, SPATA31A1, HNRNPA2B1, P2RY8, SPATS1, LCE2B, CCER1, GAL3ST3, SLN, SLC51B, UNC93A, NBPF11, PSG2, AMY1B, CCDC83, VWA5B1, FAM25A, PSG5, UNC5C, OSTN, SEZ6L, SLC35G3, KANK4, KRTAP17-1, SPINK13, GUCA2A, SIDT1, TMC3, PDCD1LG2, IGLON5, MRGPRE, CABP5, CDHR3, ABHD12B, OPALIN, KIAA1671, KRT82, TRPM1, EVC, SCP2D1, AGAP9, AGR3, SLC35F1, MALRD1, SBSN, CMKLR2, BMPER, ST8SIA1, SERINC4, SLC26A8, HS6ST2, FBLN7, ARSH, PKDREJ, KRTAP25-1, SUGCT, VTA1, SLC15A1, SLC14A2, CD8B, OCM, NETO1, CNTNAP5, GREB1L, GPRIN2, PCDH20, SYNDIG1, CLCA4, CLUL1, CALML5, MTCL3, REG1B, LRRC72, KRTAP10-12, PIRT, SIPA1L2, AGO2, USP17L17, PRH2, SNAP91, FAM86B2, KCNG2, R3HDML, ERVMER34-1, SLC46A2, LRRN4CL, BOC, GDF2, VSTM2B, PLEKHG7, VN1R2, ENTPD3, FAM167B, SPINK14, COL20A1, CABP2, ACTL9, GPR32, CLCN1, KRTAP10-11, HTR3C, RWDD3, MYMK, TOR1AIP2, RUMY3, COL13A1, GSG1L, GIMAP7, VHLL, KLRC4, ADGRG6, GPR62, CLEC1B, SLC6A12, PLEKHG4B, FAM81A, INTS7, STRC, RCAN2, OTOG, LYPD6B, TM4SF19, PRAMEF7, KHDC3L, ROPN1, KIAA1549L, CCDC175, TMEM130, PARM1, UPK1B, PCDH15, TMEM139, PCDHB10, PRCD, EPS8L3, HIGD1B, PLCXD1, SPATA31F1, TBC1D21, NUTM2F, GHRL, CDH9, RAET1L, MBD3L4, MORN5, ANKRD30BL, RTP1, ADGRG2, TAC4, SDK1, ZMYND15, ABCA10, FAM47C, PIEZO2, LCE1F, MUC7, ZNF879, NGRN, FAM47B, KRTAP6-3, GLIPR1L2, MS4A13, NLRP13, SLC4A9, TGM6, SLC22A12, KRT222, PLEKHA6, TAAR9, RTL3, BTBD6, FAM86B1, PRAMEF2, ARSI, ITIH5, REG3G, ATP4B, CSHL1, SLC44A3, XAGE2, STH, TOGARAM2, ENTPD2, SUSD5, CILP, CST9L, ADGRL4, USP17L21, LCE1A, CRNN, RAB35, FCN3, ITGA9, KRTAP13-2, CIMIP2B, TATDN1, PRICKLE2, KRTAP16-1, CACNG4, SPRR2D, FAM13C, RNASE8, NKD1, ANGPTL7, KCNK18, KRTAP15-1, SERPINE3, RS1, SCGB1D2, TTC29, CC2D2B, PCDHGA5, ANKRD36C, CALHM2, KRTAP3-1, TAAR2, ADIG, CLDN2, PATJ, AFG2B, CLRN3, TMEM233, KCNK4, SERPINI2, PIWIL2, DTNA, KRTAP3-3, AFF2, PRR23A, RAD51AP2, DYDC2, GPR157, PSG9, CDH23, KCNK7, SERPINA11, SLC16A14, REG3A, COLEC12, MBOAT4, KCNK16, MRGPRX4, SLC52A3, SPATA32, FRG2C, RPSA2, CDHR5, GBP3, KCNK15, CCDC38, QRFPR, EFEMP1, TEX36, HSBP1L1, SLC35F4, VEZT, KRTAP4-6, MIA2, KRTAP20-4, PLAC9, ERVV-1, TCP11, TC2N, SPANXN1, GASK1A, CALHM4, FIBCD1, PHLDB2, KCNIP4, HTR3D, DSEL, PCDH10, TSEN15, SPRR2B, MFAP2, SLCO5A1, LRRTM1, SNED1, GBP5, GPR139, CNGA2, ANHX, KRT75, SMR3A, CLEC3A, NYAP2, SCGB2B2, RETNLB, GJD4, AKR1C8, MEDAG, PCDHB16, RNASE11, SAMD3, CLEC19A, KRTAP19-5, KCNS2, NT5C3B, NOX3, GPHA2, SMTNL2, TMEM35A, TLR10, ITPRIPL1, KRTAP12-3, VSTM5, KCNA10, METTL21C, DRC2, BSND, KRTAP5-6, MYOF, TMEM179, LYZL4, VSTM1, NHSL1, DMP1, VCY, CEBPZOS, DYTN, SPAM1, GNG5B, WFDC11, SOBP, TUSC1, MAB21L3, LGALS16, GJB5, RUNDC3B, TBC1D26, PDCD6IP, DRC5, SLC15A5, MS4A8, UNC80, ORM2, CRMP1, LCE1D, VWA3B, MROH9, CABP7, CDRT15, TDRD12, KRTAP29-1, TMEM229A, GRXCR1, MCHR2, PLPP4, GFRA2, TMEM244, CLEC2A, LACTBL1, PRAMEF17, CRISP1, PLEKHG1, MCTP2, FSBP, GBP1, SLITRK3, PSG4, AKNAD1, RXFP1, COA7, TMEM196, RD3, BICDL2, NPPC, PRAMEF13, SPRY3, DXO, ARL14EPL, SLC36A2, LSAMP, SPDYE2B, GDF5, PLPPR5, EIF2S3B, HYAL4, B3GAT2, TEX28, RPAIN, SPACA1, DOK5, NMUR2, OXER1, RUNDC3A, CLRN2, RETN, WFDC3, PCDHB5, MUC21, DLEU7, HNRNPDL, ENO4, SMIM9, KIAA1755, SPMAP2, WDR88, MGAT4C, P2RY6, LYVE1, SH2D4A, MC5R, LOXHD1, CCBE1, CLEC5A, WWC1, CMTM8, PKD1L1, CTAGE4, KRTAP5-7, ZG16, SPDYE4, FNDC9, NNAT, KPRP, BRS3, MYCBPAP, PTH2, EFS, BTBD18, C1QTNF2, STEAP4, NLGN4Y, SIGLEC11, LRRTM3, TMEM229B, SLFNL1, KIRREL3, TMEM40, TEKTL1, SIGLEC5, HHIPL1, CSN1S1, HYDIN, ABI3BP, KRTAP11-1, CATSPERT, GBP4, PRB2, VMO1, HBM, GPR55, LRRC43, KCNU1, AQP12B, FCAR, NPIPA5, KRTAP19-1, AMTN, GARIN3, CACNG5, PRAMEF6, NPIPB9, HLA-DOA, MBD3L5, CDC50B, PATE2, CCDC152, ARMC3, XPO5, RD3L, TMEM89, TMEM239, OXGR1, ANKRD66, TMEM119, KRTAP1-1, LIX1, PCDH8, SUSD4, CD8A, CCSER1, KRTAP23-1, PCDHB14, PCDH19, CCDC179, FAT1, PMCH, TSPY3, A3GALT2, TENM3, CLEC4G, VWA2, LGALS7B, OPN4, NUTM2B, NPIPB8, CGAS, PCDH18, FAM187B, FAM9A, SLC22A9, KRTAP10-10, TMEM213, USH2A, NCKAP5, KRTAP10-2, NSG2, CNFN, SCGB1D1, HMHB1, ANKRD53, CD274, ZPBP2, RGMA, CCDC122, GTPBP6, SLC18A3, FANCD2OS, STAC, ADGRL2, CCDC178, SOWAHC, NPIPB7, MUC8, KCNC1, SH3TC2, KCNT1, ASPG, SFTPC, FAM111B, OTOP1, HEATR4, LRRC18, CLDN22, TRABD2B, NLRP8, ANKRD18B, KRT36, OPTC, RHBDL2, CCN4, PLGLB2, GPR61, KLHDC9, KCNE4, USP17L18, JCAD, NREP, AJAP1, MPPED1, TGM5, ASXL3, CTAGE9, SFTPA2, RAB11A, NUTM2D, NPBWR2, IPCEF1, GPR173, LRRC17, ATP2C2, NECAB1, KIAA1217, KCNK17, SCGN, CALHM6, TMEM100, MAP3K20, CD300LB, GAP43, ZDHHC22, ANXA8L1, KRT28, CDCP2, VCY1B, RGS8, BRINP2, LRRC73, ERVV-2, ZNG1F, OCLN, TMEM132C, SRRM4, TSPAN11, POU2AF3, BTBD17, ARMCX4, TMEM202, TPRG1, SNTN, CNTN2, TENM4, KNCN, RASSF6, ZDHHC11B, CATSPERB, CMTM3, LCE1E, MFSD2A, SOST, PDZK1IP1, A4GNT, TDRD15, NKAIN2, SPRR3, ATP10A, NDST3, GSG1, KCNJ13, PGPEP1L, PRR23C, NRXN3, SPATA31A3, KRT25, CLDN19, H3-7, TESC, PALM2AKAP2, SHE, FTCDNL1, TMEM26, TMEM37, GPR137B, TMEM150C, RHCG, PRPH2, SHISAL2B, RAET1E, POLR2M, SPATA31A5, C1QTNF7, ZNF732, RIBC2, ST8SIA4, GGTLC3, SCGB2A2, KRTAP22-2, RAB27A, LRRC75A, GPR150, MINDY4B, MT1HL1, DPY19L2, CYP2D7, TTLL6, PLSCR5, LRRC36, PF4V1, LRRC4, NXPE1, INSL6, LRRC38, P2RY10, AARD, BSPH1, CCDC54, KRTAP2-2, ADGRF4, ANKRD20A1, CGB1, TMCO2, EFCAB9, GIPC2, RGS1, MANSC4, HHATL, ZNF738, CNGB1, TIGIT, IFFO1, CCDC148, POM121L2, AQP9, KRTAP5-5, ASIC5, RAET1G, TRO, DPPA3, POM121L12, LGALS9B, FAM163A, SPATA16, VN1R4, PRR20A, KRTAP13-4, AADACL4, HCAR2, NTM, LRRC10B, TBC1D3H, ANKRD30B, TRABD2A, PRAC1, SYNDIG1L, MFAP4, TSPAN16, SULT6B1, TP53TG3B, GPR27, GPR78, ATP1B4, OBP2A, LDLRAD4, SLC6A13, COL22A1, FAM187A, CRCT1, ANKRD65, SAXO1, PRAMEF22, SYCE3, TMEM79, CATSPER4, CCDC149, GLB1L3, SPANXD, LCE2C, TMEM178B, GLIPR1L1, OPN1MW2, CSTL1, OPN1LW, CLDN10, LRRC9, LRR1, SERPINA9, NPY4R, SLITRK1, GOLGA6L10, CCNP, SLC5A2, LRTM1, DCAF4L2, CCDC160, OCSTAMP, SLC17A2, KRTAP19-3, TBATA, SMR3B, MARCO, SPDYE1, LAMP5, ZP2, PALMD, XKR4, SPATA4, RFLNA, CLDN20, CCDC170, STAC2, FAM156A, TMEM114, CHODL, MAMDC2, FGF16, EMCN, HS3ST4, UCN3, LYPD5, HORMAD2, PCDH11Y, LARGE1, ANKS4B, TMEM132D, SH2D7, KCNA7, FAM9C, EGFL8, CSN3, CRISP2, PRAMEF1, VIT, IFNLR1, NUTM2G, SMIM23, IZUMO2, IFNL1, PPP1R3E, PRR9, CDH20, PRDM11, TMEM210, SLC6A11, CCDC60, SDK2, CNBD2, DIPK1C, HEPHL1, ATP6V0A1, FAM186B, SPACA5, OTUD6A, TBC1D10B, MS4A4E, TBC1D3B, HRCT1, THSD7B, FNDC1, TMC1, PRAMEF5, CLMP, PTCHD1, KRTAP10-3, ARL10, SPANXB1, PCDHGA12, TMEM72, LMAN1L, SYDE1, KRTAP5-10, INSL4, NECTIN4, BMP10, IMPG1, UNC5D, STAM, ZAN, FTHL17, SUN5, NALF2, PI3, B3GALT2, ANKUB1, CSNK2A3, SPMAP2L, DYNLT5, SCX, CLVS2, SMIM18, KRTAP4-2, APOBEC3H, SLC9C2, CCM2L, UNC5A, ENTREP2, TMEM61, MS4A12, EDN3, SRGAP1, FCRLA, GPR82, TRPC6, KIAA0408, PCDHGA8, GASK1B, PRAMEF11, LRRC19, LRFN2, PCDHB4, SMIM30, AMBN, KIAA0319, KRTAP19-2, TMEM140, ACRV1, TSPY2, EXPH5, KCNB2, ESM1, NXPH2, KRTAP2-4, KRTAP20-3, L1TD1, CCER2, THEMIS, TGFBR3, FRRS1L, HCN4, TMEM95, ZNF487, ERICH6B, CD300C, CES4A, NRG4, CRTAC1, CIBAR2, CAPSL, SAPCD1, GMNC, TM4SF18, GJC2, CCDC73, ERFE, CSRNP3, RFPL4AL1, SLFN12L, CBR3, CLXN, ICOS, SEMA5B, PLD5, LZTS3, MUC13, KRTAP21-2, CCDC172, NPIPB11, RGS22, ACTL10, FXYD3, TRIML2, MS4A5, MATN3, C1QTNF8, CFAP221, SACK1E, MUC6, SIRPG, FAM169A, PRAP1, SLC24A5, KRTAP8-1, ZNF727, COL21A1, SPACA4, GPR17, SLURP1, KLHL35, ERVW-1, PDZD9, LRRC37A, KCNT2, RAB11B, RIMBP3B, ANKRD62, CFAP73, FAM9B, KRTAP20-2, MRC1, TCP11X1, LRRC52, COL11A2, PRLH, VWA7, HIGD2B, MAP3K21, TMEM200A, BEAN1, NPBWR1, TECTB, NBPF12, PLEKHN1, PLEKHD1, RNASE13, SPTSSB, DIO2, NRXN1, TRAF3IP2, DOK6, FAM50B, SCIMP, TMC2, SLC9A4, LACC1, MLF2, CDC20B, SHCBP1L, KRTAP4-8, NPIPB6, RLN1, MICB, PENK, FUT7, NUDT11, CAPS2, KRT83, KLHDC7A, GRAPL, CST11, FNDC8, NPY1R, CCHCR1, NLRP9, DICER1, ABCB5, PCDHGA11, ULBP3, PDGFC, IZUMO3, LRRD1, PRAMEF26, WNT7A, WFDC5, TREML1, OCA2, KCNJ16, IFI44, PCDHGA2, CIMAP1C, CIPC, VSTM2A, IFNL3, PROKR2, OLFML3, SLC5A11, RGR, SPINT3, BPY2, KRABD1, NRG3, CCDC68, PGAP4, ART4, GCNT3, KRT85, PDE6C, FCER2, ZSCAN5C, RBFOX3, LINGO4, LYZL6, GPC4, GPR33, PCDHGC5, CRTAM, GPR12, CHST8, GRAMD2B, GJB3, NPIPA8, TBC1D10A, CRHBP, TEX38, HMGCLL1, CHAD, GPR88, FAM25G, SERTM1, CIMIP4, SPANXN5, LDLRAD2, LCE3A, LHFPL3, SLC5A10, B3GALNT1, SPATA31E1, GLIPR1, MROH2B, MYEOV, GPR152, FAM3A, NRXN2, GPR176, CLDN16, SPANXA2, GUCA2B, SLC34A1, NPIPA2, SLC39A2, PCDHGB1, PRRG3, YIPF7, FAM135B, MAB21L2

Column: elife-41460-supp1.xlsx-TOP_100_HITS_MMM_screen-TOP_100_HITS_from_MMM_SCREEN_DATA_Fig_5-Fig_Supp_2A_B
Caption: Kosaka et al., 2013; Menck et al., 2017; Gross et al., 2012 (Figure 2B; **Supplementary file 1**)  Screen results from EV and cellular fractions
Genes (128): TEX9, STX5, RHOV, LORICRIN, RAB27B, LDAH, KIAA2013, VPS4B, RPL27, DICER1, BTAF1, PEX11B, VAMP7, AGO2, SLC27A2, NXPE3, NHP2, ZFYVE1, ATP6V0A1, EXOG, RPL18, DROSHA, SDCBP, MARCKSL1, RGPD2, RAB11A, XPO5, NOC4L, NPHS2, SYPL1, PLEKHH2, TBC1D10C, ENAH, HARS2, HINT2, CYP4F3, CHCHD4, APOL3, DDHD1, RFNG, NOA1, YKT6, BCAP29, KRT39, PKD2L1, YBX1, PRPH, BAIAP3, VTA1, STAM, ERGIC2, PDCD6IP, NPHP1, PNPLA2, XPO7, MCOLN3, RAB35, RIC1, KRT6B, SLC27A4, SPTBN2, RPS12, FIBP, OXLD1, CMPK2, MCF2, KRT16, COLGALT1, KISS1, ARFGEF3, ELOVL1, CYFIP2, RAB27A, CHPF2, XAF1, PLP2, THRSP, PHAF1, HNRNPA2B1, PUS3, PLA2G10, PDHX, MRPL57, SPRR1B, HGS, SYT7, TBC1D10B, EXPH5, COX18, FGD6, TUBAL3, ACTN2, OGFOD3, PAGE2B, PPP1R27, SREK1, GBA2, MTFR2, GET4, RALA, CD1B, STX8, UGT2B10, NKD2, PLEKHH3, PIGY, ASPNAT, GREB1, RNASET2, CHMP4C, TBC1D10A, WDHD1, TSG101, SEC62, DCAKD, SUPT6H, SRD5A3, ALG3, SMPD3, STX1B, ARHGEF18, RAN, GRID2IP, BRK1, SLC30A9, SYTL4, RAB11B, IPO8

Column: elife-41460-supp1.xlsx-TOP_100_HITS_MMM_screen-Unnamed_1
Caption: Kosaka et al., 2013; Menck et al., 2017; Gross et al., 2012 (Figure 2B; **Supplementary file 1**)  Screen results from EV and cellular fractions
Genes (125): BCAP29, RAB11B, COX18, RIC1, SRD5A3, KIAA2013, STX1B, PEX11B, UGT2B10, SYPL1, TEX9, TUBAL3, CHMP4C, STX8, TBC1D10C, NPHP1, IPO8, RPL18, NHP2, ELOVL1, RAB11A, STAM, MRPL57, PKD2L1, HARS2, VAMP7, CHCHD4, GBA2, MARCKSL1, KRT6B, AGO2, VTA1, KRT39, SPRR1B, SLC30A9, PNPLA2, OGFOD3, RFNG, PUS3, RHOV, APOL3, DCAKD, SYT7, CYP4F3, GREB1, ZFYVE1, SEC62, NXPE3, WDHD1, SMPD3, FGD6, RAB27A, COLGALT1, VPS4B, TBC1D10A, MCOLN3, RAB35, PLEKHH3, EXOG, ACTN2, GRID2IP, CYFIP2, RAB27B, ARFGEF3, SPTBN2, CHPF2, MTFR2, RNASET2, NKD2, KRT16, SREK1, NPHS2, BRK1, RAN, DDHD1, PLEKHH2, ENAH, SUPT6H, MCF2, SDCBP, PLA2G10, SLC27A4, BAIAP3, HNRNPA2B1, NOC4L, CD1B, BTAF1, DROSHA, GET4, PRPH, RPL27, PPP1R27, HGS, XPO7, SYTL4, ERGIC2, TBC1D10B, KISS1, THRSP, ALG3, NOA1, YKT6, ATP6V0A1, XPO5, STX5, YBX1, CMPK2, TSG101, RALA, XAF1, HINT2, PAGE2B, FIBP, OXLD1, PDHX, RGPD2, RPS12, DICER1, PIGY, PLP2, PDCD6IP, SLC27A2, ASPNAT, EXPH5, ARHGEF18
